Gene lists read by software from the paper's tables and supplementary files (Rummagene). Names were converted to human gene symbols, whatever the organism studied; row order is not kept.

Genes (2398): HMGB3, CMKLR1, TYMS, PGF, ARRB2, ANK1, TEF, CAMK1, AKAP5, TIPARP, SYNGR3, NUGGC, TTC39A, HOGA1, BCL11B, STAB1, SERPINI2, APOBEC3B, KIAA1328, SLC22A17, SOST, FPR2, SULT1B1, GPRIN3, RTP4, RASGRP4, C3AR1, HCLS1, CALN1, HLA-F, LGI2, GBP2, FPR3, TSPO2, UBE2L5, CTSE, SIRPB2, SECTM1, CNGB1, TTLL9, KCNK10, GRTP1, SH2D3C, RASGRP2, IL12B, KLHL38, POLE4, CLEC12A, RPS6KA4, ODF4, RSAD2, USP54, LILRA1, IPCEF1, EDIL3, FBXO16, CYP4F12, ENTPD1, ZNF418, PTPRO, TLR2, GBP3, RASSF4, PDCD1LG2, EIF2S3B, FYB1, ANKRD50, PTPRF, ANKRD31, ATP8B4, SLC22A16, ANXA3, M1AP, PI3, GJA4, OTUB2, WNT2, LILRA4, CDR2, KLF11, PGAP6, CHAC1, DCHS2, XCL1, BLM, MAPT, REG4, FCRLB, CHAC2, H4C8, S100A16, CASP5, CHI3L2, SPATA1, ERVMER34-1, CYSRT1, PKDREJ, NR1D1, ZSCAN18, PLA2G2F, WNT3, TNFRSF1B, TIGIT, SIGLEC1, CIB2, STAT2, SPI1, IL12RB1, CHIT1, AXIN2, C1QTNF7, XKR8, GZMB, DENND1C, MYCL, FBXL16, LMTK1, RPGRIP1, TMEM171, BATF, SLC29A4, SARDH, PRDM7, IGFBP6, CACNA1I, SCD5, CLEC17A, TMPRSS4, TBATA, NME1, MMP8, CACNB2, BTLA, TMEM163, LST1, CRB2, NELL2, OTX1, ARHGAP25, SP8, TAC1, APOL3, ACAA2, FCGR2A, TMEM233, HLA-DOA, PCDHGB5, ATP5MF, TRPV2, H2AC6, SCIMP, GPR15LG, HOXA3, PER1, CMTM7, TNFRSF10B, KRT3, KLHDC7B, WNK2, OSR2, NOCT, ANGPTL6, ASRGL1, RHCG, CD72, SH3GL3, HPSE, EDA, S100Z, ZIC1, TMSB10, TPK1, TRIM72, IL7, BCL2A1, CLEC4A, GLYAT, CDCA5, SELPLG, ZNF677, GADD45GIP1, MMP10, ACP5, CDH4, HAS1, IVD, CD79B, ZNF577, POU2AF1, CRABP2, KRT9, CXCL13, PYDC1, NXNL2, DNAJC12, NCKAP1L, CRY2, TLR8, WFDC12, HTR7, CCN2, SLC25A25, SP110, TRARG1, RASGRF2, ACOT11, CD37, CIDEC, CSTA, H3C10, FAM162A, CDC6, VAV1, CCL5, NR3C2, SULT4A1, CIMIP2B, GSDME, GNRH2, KCNJ13, FBXO10, RGS4, FUOM, PGLYRP1, RGS19, F12, VWF, HSD3B1, CD3D, ITGA4, NUDT8, SLC6A14, APOL6, SSUH2, WDR83, FFAR2, GPR68, SPRY1, DCST2, TTC16, GRAP2, IGFBP3, NRP2, CRNN, CD84, CRYBB1, LTBP1, AUNIP, TSPAN17, H2BC5, KLRB1, NFE2, NCR3, UQCRQ, DNAI7, ZNF665, PCDHGB7, CD247, HBG2, LILRA2, GFRA2, RAET1G, IFITM1, B3GAT1, UNC5A, NTM, GAB3, HBA1, CASP12, PELI2, ENC1, GSDMD, LGMN, S100A8, VCAM1, PDE3B, CLNK, MAOA, SLPI, ERMN, KANSL1L, EFCAB6, APOBEC3H, SLC18A1, BAALC, STAP1, MACROD2, OASL, NPR2, MS4A1, SOWAHD, GIMAP8, HS3ST1, SMIM43, NLRP12, GPR27, BACH2, SRA1, H1-2, CD180, ZNF750, RGS18, P2RY6, LPXN, OSCAR, HEPACAM, AURKA, LMX1B, CFP, NRROS, C1orf122, EPSTI1, OAZ1, PTTG1, GPR18, UTS2, SP140L, FAM227A, LILRB5, KRT37, TUBB1, THSD4, HOMER3, PSMB9, IGFL1, RNF180, ARHGEF2, FXYD5, CABCOCO1, PREX1, C11orf21, CYBA, LY6E, CDA, GIMAP7, BIRC5, TRIM58, CLEC1A, HAL, LCE3C, PGP, ETFB, LGALS14, CD274, SDS, ACY1, ADGRB1, RAB42, GTSF1L, TVP23A, TBC1D9, DNAAF3, PLIN1, AIFM3, SUSD2, EML5, NRG2, SLA2, GPR4, VSIG4, CCR1, PALD1, USP18, HAVCR2, PCDHGB2, MYO1F, PLXND1, PIM2, APOBEC3A, HVCN1, TSACC, MTCL1, FMO2, SYTL3, FGR, HPDL, PHF3, CCDC170, BBS2, PPFIA4, FLVCR2, CCNB1, SH3BGRL3, AGMAT, ECT2L, POMP, LPL, SNX22, PIK3CG, ANKRD34C, PLCH2, OLFM4, CHRM5, P2RY12, KRT24, MMP25, GBP4, RAB39B, RAB33A, CLSPN, FCN1, PPY, QSOX1, PARP9, NLRP7, BCL9, SOX5, SQOR, BCL11A, APOBEC3G, ENTREP1, AHSP, NUDT22, ACY3, LY6D, IL15, TUBB6, TNC, ADAM19, UBE2L6, ALK, PRL, TREM1, FER1L6, TM6SF1, FUT6, CCR7, GIPR, PRSS22, SIDT1, FAM227B, CARD11, ST8SIA4, SSTR3, SPOCD1, PSMB10, CLCN1, TPSB2, AIM2, TLR10, ZNF862, ALDH3A2, CLEC14A, CENPS, SFN, ZNF165, HCST, LRRC4, OR2B6, ZDHHC11B, AK7, TSPYL2, SLC1A2, CHRNB4, HAS3, ZNF221, MATCAP2, KCNJ5, GIMAP4, CSRP2, ADRB3, TIMP4, CKLF, SAMSN1, CCDC177, HBB, LY6G5C, CCL19, RIIAD1, LEPR, MS4A4A, PLBD1, CMTM3, SLAMF1, KIR2DL3, DYDC2, ZNF385C, KIF21B, BTK, FES, MFSD2A, PMFBP1, PTPRU, CHST2, DUSP18, PPP1R15A, IFI6, MMP12, BEND6, MRAP, SLC9A7, ZHX2, IRF2BP2, CATSPER1, ACTC1, EDN1, ZNF774, SLC29A3, DIRAS2, REM1, NLRC3, SGSM1, TCL1A, CNTNAP2, VMP1, SIM2, GZMH, FERMT3, SLC25A15, ABCC8, AIF1, POLR3G, GP1BA, CCDC3, FAM234B, ACSF2, CCDC126, PILRA, SH2D1B, KRT17, RXFP1, SERPINB3, LEP, WAS, CLEC9A, ZFP2, GALNT14, TRAT1, OAS3, CTSL, CX3CR1, SPRY2, TMEM132B, PRR5, XAF1, TRIM45, FASLG, TBX3, GALE, PNMA5, CNR2, ZNF471, PEG3, IL36RN, GPR160, SLC6A9, LIAT1, TRAPPC3L, GPR31, CLEC4G, OAS2, IRF1, WIPF1, CIMAP1B, ALOX5AP, EDC4, CPA4, CDH12, GBP5, GPD1, S1PR4, DBP, SPC24, TRIM35, RNF183, S100A4, PCDHGA9, TM4SF19, CD36, HSPB2, REC8, HLA-DOB, GDF9, GPRASP2, ZNF683, GARIN4, UQCC5, DCST1, ADAMTS2, ZNF273, CDC20, HERC6, LCK, FUT7, PPIL6, TOR4A, PGAM1, FAM78A, HIGD1A, IFIT5, KRT6B, APOL2, UCP2, ZNF415, CXCR5, GMFG, NUAK1, SOX21, BEX3, SMOX, MCM10, SEL1L3, CLEC4E, CLEC7A, NKG7, IRF6, SMO, SIK1, MSMB, ITLN1, WDR19, ETS2, MME, SIGLEC5, C16orf54, DTHD1, CFAP91, ADM2, CCL8, CDH16, JAML, HMGA2, CDH18, SOX2, ABI3, CCDC69, KLK10, TRIM47, RTP5, PIK3R3, SMPD3, WDR4, PITPNC1, SPRR3, G6PC3, SNX10, IGSF6, MSRB1, PLEKHO1, MSMP, LASP1NB, ARHGAP23, CIITA, KHDC1, UGT1A6, RASAL3, SLC19A1, ARHGAP44, RHOF, SORCS2, C17orf100, UST, F13A1, FAM25A, RENBP, SLC40A1, DDX60, REN, PLA2G2C, GPX2, RHOB, ROM1, PLA2G4D, FCGR3A, CD1D, PCDHGA8, ISL1, PLAAT3, LILRB2, ITGB6, TASL, CDYL2, AOAH, ACE, SYT9, DCUN1D5, FGL2, IGF1, HBA2, FOXP2, SLC12A8, FCAR, GATM, CSF3R, TNIP3, SEMA6C, CSTB, MICB, ACSL5, GSTM3, IFIT1, ATP2B2, NTNG1, ADAM12, FGFR2, CCDC194, NPFFR1, BATF3, CTSH, MARCKSL1, INAFM2, RALGDS, ENO1, NALF2, PTPRE, CEP55, ITK, PFKFB4, RASL11B, CXCR3, HLA-C, CHODL, FOXQ1, GFI1B, IL10, CNDP2, KLK8, SLITRK6, JAK3, CDNF, TMEM86A, PTPN14, CLEC10A, TMEM198, LGALS2, SIPA1, MYO1G, P2RY8, CHP2, KPNA7, ETV7, GDPGP1, DZIP1L, ST6GALNAC1, CENPN, FHL1, TMC6, LGALS9B, GPX3, MTHFD2, TTLL13, ICOS, PLA1A, CD3E, AKR1B1, MDK, ANKHD1, SUSD4, PLD4, IRS2, TBXAS1, MUC4, SIGLEC7, TAPBPL, CXCR6, LCP1, PML, PITPNM1, HCK, FDCSP, IQCN, S100A2, PRSS33, ATP8B3, RGS7, RBP1, ZNF850, CTPS1, SCG5, LAMP5, SP140, FUT3, SFMBT2, ZNF66, EMILIN2, ENPP1, GJA3, CCNA1, KCNJ10, PCDHB5, PTCHD4, NEFL, CNTN2, EVPLL, SH2B3, PIP5KL1, SEMG2, SPMIP8, CD164L2, NRGN, NEFH, ZCWPW1, ANKDD1B, FMNL2, SLC28A2, TNFSF9, BEST2, ACER3, CD2, APOL4, PROK2, CBX7, TTC24, CDC45, STEAP1B, MSC, CBR3, PI15, KCNJ12, SAT1, LRRC32, NT5DC4, CIROZ, ACE2, LDLRAD3, PXDN, CST3, ATP12A, DHRS9, TXNDC17, SLC37A2, CD209, LIPG, EDN2, BLACAT1, RAC2, IFT140, IL7R, KRT13, CEACAM3, POLR2L, SDC4, FABP6, IGFL2, P4HA3, BAX, IRF7, LOXL3, ALPL, TMEM106A, MARCO, GRAMD1B, OR2W3, PRPH2, NFKBIA, ZNF589, CD300E, DHRS7, EGFL6, PLCB2, PTGIR, STEAP4, PCDHB14, CD300LB, NCCRP1, SACK1A, TSPAN32, SPOCK2, TESPA1, CMTM2, H2BC26, MANF, RHOG, TRIM10, TSC22D3, UAP1L1, ENG, RGCC, IGSF21, CHGB, TMEM156, CCL4L2, RASGRP3, COL22A1, TLR4, VSIG1, GAS1, KLK5, MPPED1, PPBP, FBLIM1, CLC, SYCE2, PRELID1, AKAP6, PLEKHG7, CD38, CD6, CHRNA5, CFAP43, TYMP, IFITM2, PDPN, PPIF, KCNK6, PHLDA3, PRSS27, NBEA, SESN2, FOXE1, LRRC37A, C9orf40, TIMM8B, RADX, SFTPA1, NLRX1, MXD1, HBD, HSD17B2, ZYG11A, BOLA2B, CD47, FTH1, CISH, MS4A6A, TNFRSF10C, GLYCTK, SLA, CCL7, FZD2, PYHIN1, PIWIL2, SELL, BRSK2, CAMP, CACNA1E, EIF2AK2, HSF2, CDC25A, CARMIL2, KCTD21, PGLYRP2, DUSP4, ACP7, CEACAM4, DPEP3, IL21R, NEK6, TNFAIP2, MARCHF1, C1orf167, CXCL10, SLC27A4, LY9, PLAAT4, SLITRK5, RAB31, SIGLEC12, FUT2, GBP1, RGL4, ZIK1, BIN2, LILRB1, TUBAL3, ST6GALNAC4, LY86, PLA2G2D, DHX58, ANGPTL4, PIK3CD, STRIP2, PCDHB11, FCER1G, MYO7A, SLC7A9, PLEK, CFAP92, EGFL7, TRIM15, EXPH5, SCD, PSME1, HPSE2, ZNF658, CR1, ZNF595, CLEC6A, HLX, PAIP2B, S100A11, FCER2, KLK13, PKIA, ACVRL1, TYROBP, AGR3, NDUFAF8, HEMGN, SACK1B, PLEKHG5, NPR3, CCR5, LILRA6, FNDC9, IFIT3, NTRK1, CH25H, TREM2, APOBEC3C, SLC2A9, LDLRAD1, ADGRE1, CR1L, FAM117A, CXCR2, THRA, GLRX, TTYH3, DMBX1, STARD8, CNN3, WLS, APOBEC3F, CST7, LILRB4, CAPN8, PIK3R5, LGALS9C, TLR6, ZCCHC18, GBP7, VAMP5, SYNPO2L, STIMATE, PLAUR, SDSL, S100A7, ACOT7, CHRNA3, ORAI2, CXCL17, ALDH3B1, HERC5, CHST1, CORO7, GTF2IRD2B, CCDC71L, WNT7A, EMC9, HKDC1, EVI2B, SLC17A9, KLRD1, TNFRSF25, IFNG, IL27RA, MYO1B, TMEM44, MLF1, PLAAT2, MAPK11, TMEM45B, ZNF135, PRAME, SH3TC1, BTBD16, IGFLR1, PCDHGA5, TCIRG1, DNAJB5, MED30, CLIC5, KIR2DL4, C2, ARHGAP45, THEMIS2, WDFY4, ZCWPW2, IL3RA, C19orf38, CD27, FBXW10B, SERPINA1, MYH13, PRKCQ, DSG3, PYCARD, PITX1, CCNJL, IFI44, KIR2DL1, MMP3, TMPRSS11A, JAKMIP3, CALML3, GJB6, TMEM88, SMIM10L2B, FA2H, SULF2, C1QTNF1, CYB561D2, ILDR1, MND1, CTSF, EIF2B2, CXCR4, ARHGAP4, RIN3, SH2D5, WARS1, CCN1, SSBP2, KRT14, LBP, TRH, FXYD2, NETO2, ACSBG2, TFEC, LIMD2, GPR171, DTX3L, FAM184A, UBE2S, CD86, UNC13A, CBLN4, CALML5, LILRA5, RIMS3, CCL4, NPL, ATL1, PARVG, ZXDB, ALB, DNASE1L2, CAPNS1, FCRL5, CARD18, MRPL46, MFSD2B, PROB1, MTHFD1L, CYP1A2, AKR1B10, DNMBP, TOX2, NDUFV2, COL21A1, NR4A2, ADH6, RORC, MPEG1, IGSF9B, FLI1, CCDC167, INSL3, HRH3, CGAS, TRIML2, TEX15, DMTN, CSF2RA, PATL2, EIF3L, ERAP2, C5AR2, MDFI, SLC12A3, VNN2, SLC4A3, ADGRF1, SCN1B, TMPRSS11E, CD52, FBXO6, LILRB3, MGAM, PLIN4, SLFN12, EBI3, CALHM6, HEATR9, CX3CL1, AQP11, C5, ELFN2, SIPA1L2, ACKR2, WNT11, IFIH1, ZNF256, TRANK1, DLEU7, CCL3, REM2, TK1, CYRIA, NTNG2, SOAT1, SLCO1C1, GNAT1, FCRL2, HES1, TUT4, SLC43A3, PHYHD1, CPA5, GDPD3, BTBD19, ZBED2, CD5, EXOC3L1, AURKB, RGS20, SYT17, SLC4A11, STRC, PLIN5, SPP1, NEURL3, ACRV1, LMTK3, TAPBP, NEURL2, MYLK2, HK3, TEX29, SAMHD1, SELP, DOK1, C11orf91, TMPRSS3, CAPZA3, ZNF229, RASL10A, CRLF2, CHAD, INPP5D, SLC12A5, GJA5, KIR2DS4, SLC2A12, ZBTB16, C1QA, MEFV, PARP15, WDSUB1, SASH3, MCEMP1, MYBL2, OLIG2, OTUD1, GSTM2, EPHB2, LONRF1, CIMAP2, OAS1, CRMP1, CLEC4D, TCN1, TUBA1C, TESK2, H2AJ, ADAMTSL4, CNFN, P2RY10, SPTA1, TNFSF8, LRIG1, CFB, MMP9, NR4A1, CCRL2, COL4A4, CD53, TNFSF4, FBP1, CCNI2, SIGLEC10, RAMP3, KLRC4-KLRK1, ATF3, ADAM23, GTF3C6, IER5L, CLEC2A, CBLN1, BID, TIGAR, LRP4, KLK6, CHRNA10, RGS10, PGLYRP4, CD74, BCO2, PAK6, FHOD3, ARL11, CASP14, TRIM22, GLIPR1, CDHR1, PSMA1, AKNA, MILR1, S100A13, MATK, EPHB1, SLFN12L, H2BC11, VENTX, RRM2, CFAP54, PLEKHA6, FGD2, SRM, DRC2, BEND4, TPI1, LGALS9, ARG2, PCSK1, TMEM273, TMEM229B, TACC3, NCOR2, PROCR, ADAMTS15, TMC8, TDRD6, SPIB, HLA-DPB1, SOX18, SULF1, CYP39A1, ZIC2, IL2RA, CDH3, ZNF667, BARD1, B3GNT3, VSTM1, APOC1, RNF207, CALHM5, PRF1, FSCN3, MEIS2, LIF, SAA1, RNASE2, ENPEP, PTPRJ, HLA-DQA1, ZNF528, LAPTM5, MYC, MAPK12, S100A6, LHFPL2, PCDHGA6, GRIA4, EPHA10, CCL18, COMP, ALDH6A1, GPR65, CIP2A, DOCK11, SLFN11, IGF2BP3, PGGHG, PKD2L1, SGK3, MEAK7, TRIM46, SH2D1A, GNLY, C1orf162, LAMP3, PLEKHO2, LAP3, FAM178B, PFKFB2, CD3G, UPP2, TREX2, TBX5, CD4, NABP1, CYP17A1, HSPA6, DHRS2, SYDE2, SNAI3, NR4A3, CAMK2B, DMXL2, BTNL8, GRM2, CYP27B1, BCAR3, SPHK2, TMPRSS11D, PLCXD2, KRT16, STAT1, ACTR3C, SIRPG, HS3ST3A1, TNFSF13B, KCNK13, BMP2, CBX2, ETV4, ARHGAP8, GPR85, CHST11, CHRM1, TRIM38, SRPK3, BICRAL, TAP2, SLC36A1, CAMSAP3, RUBCNL, CSAG3, MAL, BFSP1, SPATS1, GGH, MAP4K1, IZUMO4, NME8, G0S2, KLF2, RAB32, KCNJ15, FOXS1, GRAP, CD300C, GSC, FOSB, MICAL1, OR51E1, CTH, ISG20, CD22, EPB41L3, GNGT2, ZBTB46, ROMO1, TGM1, CLDND2, IRF9, NCF2, FETUB, C3orf80, KLF4, GZMA, PROC, ANKDD1A, MCOLN2, HPGD, STAT4, CXCL6, RETREG1, PDSS1, IKZF1, PCDHGA2, TOX, SLC13A5, CIMAP1C, COTL1, MEI1, ZAP70, PRXL2B, TNFRSF9, LYZ, TAFA3, PYCR1, DLGAP5, PPCDC, RAET1L, ADAMTS12, TDO2, HLA-DRA, IL18R1, RCSD1, SLC47A1, TREML1, ZNF267, KLF9, RAB39A, ACAP1, SALL2, OLFML2B, APBB1IP, SPRR1A, PLVAP, SIGLEC8, CRTAM, SCIN, LCN2, THEMIS, SPRR2A, VSNL1, OTOA, PARP14, HYAL4, SMPDL3B, ICAM1, PTHLH, LTA, GM2A, TP53I3, ZXDA, RNASE4, CSRNP1, ACTN1, TNFRSF19, GGT5, AZIN2, HLA-A, FAM221A, BZW1, PRSS23, DRAM1, TIMP1, GCGR, NES, IDO1, TNNT3, TMEM145, PLEKHF1, IL4I1, SCN2A, TLR1, H2BC9, ABCA4, FAM169A, CYBB, PTGS2, UNC13D, LRRC20, RNF157, H2AX, SYBU, CARD6, XIRP1, GCSAM, SAMD9, MS4A7, MRC1, VAV3, ITGAX, F2R, ADA2, CALB2, RASSF9, IFFO1, HTR3A, MESP2, GGTA1, RNASE1, BIN1, ASPRV1, C1orf74, ADAP1, PSME2, CD48, HAND2, SERPINB11, SLC22A15, PYY, SLAMF8, ZNF586, KPNA2, HELZ2, ZDHHC11, SERPINE2, CD300LF, CXorf65, CCDC171, CDK18, SHD, TRPM6, JAKMIP1, MYO1H, DOK2, NMB, ABCG4, CD70, MSR1, SERTM1, MPZL2, ARRDC5, ADAMDEC1, TMEM232, IFNE, PSMA5, CTSZ, NFKBIZ, DOK3, IL32, LRRC59, SAMD14, PER2, PRKN, AK1, RBP5, RNASET2, TIFAB, RELL2, WNT2B, TIPE2, E2F3, UBD, GIMAP2, WDR54, ST18, IFI27, ACR, NRIP3, MAB21L1, DACT2, SLAMF7, XDH, TMEM176B, ADAMTS7, GAL3ST4, RHOH, TRAF3IP3, MIDEAS, KLRC2, TIMD4, MMP1, HPCAL4, TRIML1, KLK4, TMPRSS6, GRHL2, DPYS, TXNDC16, TMEM176A, CAPN2, DDR1, RNF213, SLC2A14, RUFY4, PCDHGA4, DNAJC5B, NLRC4, SERPINB13, FMNL1, ZNF831, GBP6, TMEM140, MGST1, GPSM3, CTLA4, CLDN23, CCDC134, LYPD1, ARPC1B, TST, SKAP1, KRT6A, CXCR1, SLC7A7, NOL12, VASH1, COL4A2, PIK3C2G, SPRR2B, EPN2, KRT79, PPP1R16B, ROBO3, TCAF2, CACNA1A, ITPRIPL1, TSPAN33, AVPI1, IL2RG, PCED1B, ASCL4, RPTN, PLAC8, CACNA1H, AR, SCO2, PIF1, ADAP2, PLSCR1, AGAP2, SLC26A5, IFNAR2, NCR1, CD96, TTN, TRIM17, ZNF114, HRNR, FMNL3, HMCN2, SIRPB1, FCGR1A, ZC2HC1A, FOS, FSCN1, KLRK1, CIART, PTPN22, ASPG, SPNS3, CCK, MYOM2, SLC15A3, LRP8, ID4, SYCE3, TNFRSF12A, ECEL1, GPRASP1, FAM177B, HOXA5, PDE6G, LTB, GJB2, EPOP, TREML2, CD244, PEAK3, C2CD4A, UPK3A, GNG4, LAX1, FCGR2B, H2BC12, NCAPG, SLFN5, GNA14, EN2, PRLR, ATF5, IQGAP2, ADGRL4, CNGA1, FBN2, MYADM, GLDC, CD300A, RNASE6, PSTPIP1, CTSC, MEIS1, PHEX, DPH1, IL18BP, NPM3, PHTF1, HES6, KCNG1, ITGAM, SPHK1, FGD3, SEMA5A, ZNF57, RAB37, CFAP251, TCF23, NLRP10, CAMK2N2, TCN2, KLRG1, ADGRD2, TEKT3, AMBP, HLA-DMB, FOXP3, TH, PF4, ALAS2, CTSD, CLEC2D, SCML4, HLA-DRB5, TMT1B, IL18RAP, SRPX2, SIGLEC11, SESN1, DPF1, NANOS3, SVIL, UBASH3A, DDHD1, RNASE7, LRRC25, SIT1, RHCE, POC1A, SLC38A5, FADS3, ENPP5, STK31, CCL13, PNLIPRP3, CD8B, CLDN22, ST3GAL1, NFIC, SERPINB1, PDLIM7, DOCK2, EGR1, CD33, CABLES1, CCDC180, MROH2A, RFPL1, SLC2A6, GPR78, ICAM3, CTSW, CLEC4C, TRPM2, SKA1, DEFB124, HPX, LRRC70, MAP1LC3A, TAGAP, CCL1, MLLT11, THY1, CCDC78, AP2S1, GZMK, PCDHB2, MCUB, PAPSS2, SOX6, MLLT10, HAP1, FCRL6, DLL1, GIMAP5, PKN1, SLC22A31, HUNK, P2RX4, TBC1D10C, ADGRE3, GKAP1, LAIR2, PPP1R1A, LYN, ZNF852, AKR1B15, PHOSPHO1, PKMYT1, IFI27L2, NDNF, TPPP, GSTO1, C5AR1, FTL, COMTD1, MPP1, TFPI2, CSF2RB, MAST1, HSH2D, DDX60L, AGTRAP, SIGLEC16, MS4A14, ARHGAP22, NIBAN3, PHYHIP, CYP26B1, ACP2, LY96, LGALS12, ZYX, CEBPE, RNASE3, TBX2, HS3ST5, CSF2, C1orf54, IGLON5, PRR5L, LCE3D, CENPM, TMIGD3, EGFR, PTPRC, DAB2, CHST13, C19orf33, DHDH, EML6, NEO1, MMP11, A2M, CFI, FABP5, HLA-B, SYNE1, FAM167B, NHERF4, TNFRSF8, ANKRD44, C1QB, EEF2K, YBX2, FCGR3B, LGALS3BP, PRSS3, ATP5F1E, EOMES, PCK1, PTCRA, GPR174, SLAIN1, IKBIP, KLK7, HLA-DMA, ZNF285, STING1, SLC13A3, DYSF, MX1, ARHGAP15, SLC41A2, KLRG2, IFI35, UGT3A2, SPRR1B, RNF128, LCE3A, ENKUR, STEAP1, VNN1, CDH26, PUDP, BIRC3, GPRIN1, SSTR2, PMCH, SERPINB6, CCDC183, CD93, GRXCR2, VOPP1, SLC25A27, KLK12, APOBR, GPR34, GALNT6, CLXN, CFAP210, KRT4, FPR1, S100P, CYFIP2, KRT6C, HMOX2, HLF, RDH16, GIMAP1, EFR3B, REELD1, LGALS4, IL12RB2, RASSF2, MT1X, NAGS, PDK3, TNR, PLA2G7, ORMDL2, LDHC, IFIT2, TMEM132A, SGK2, NCF4, CXCL11, SPINK13, TMEM150B, S100A12, EIF4A1, TAP1, MX2, SHFL, NMI, ADIPOQ, GPR19, SLC27A6, SYNPO, EIF4EBP1, SDF2L1, TRIM14, ISOC1, CREG2, SAMD9L, SPINK4, FAM111B, S100A9, COX4I2, OLR1, GAREM2, KBTBD8, DPEP2, ATP6V0D2, PIK3AP1, CXCL9, S100A7A, MLKL, TBX21, PNP, ZBP1, ANKRD29, GPR84, KYNU, SDCBP2, CIDEA, PTAFR, ERBB4, CD8A, PTPN7, MYB, NFE2L3, HEPHL1, HUS1B, TMEM43, KLF6, LAG3, PFN1, STPG2, WNT16, ZNF117, FZD5, SLC4A1, CECR2, SOCS3, C16orf96, IL34, HM13, PLD6, LRAT, ZFP92, C12orf56, LRIG3, ZNF543, WDR77, ZNF777, ITGB2, TNFRSF4, JMJD7-PLA2G4B, ZFP36, EMP1, OR1J2, PADI6, LDB1, CCR2, CD7, GPR82, SH2D2A, LAIR1, CCDC28B, BAK1, ADGRE5, CMPK2, TRPA1, STRA6, CIB1, FRMPD3, RAB20, SERPINB4, TGIF1, HLA-DPA1, BATF2, CHRNA6, SLC24A4, ACTA1, GOLM1, GPX1, CCL24, TLR7, HAPLN3, CYTH4, GFI1, APBA1, IKZF3, SLC5A10, ANXA2R, KIF19, SIGLEC14, ZBTB32, CKM, TRIM69, ADGRG3, GPR141, SLC51A, TNFSF14, TRIM21, FKBPL, ATP13A5, TMEM108, GIMAP6, SIGLEC9, ADAM8, PAX5, UBE2F, IFI44L, EEF1E1, RIGI, CD24, DBNL, GRIP1, PCDHGB4, MIPOL1, TNFSF10, NFIX, SLIRP, RASSF6, TKTL1, ULBP2, CABP4, DEPTOR, APOB, PAGE5, CXCL1, IRF8, CTSB, TNXB, CLDN8, TSKS, RASGRF1, PKDCC, DSC2, CCDC88B, TNS4, OAZ3, SNAP25, TMEM236, LRRC37A2, LAT2, ABCG1, LINGO4, SPRR4, CORO1A, LCP2, EMP3, HK2, NCF1, NEIL1, CDCA7L, ACOXL, PDCD1, ITGAD, FCMR, ARPC3, CEMIP, SCG2, EPGN, MZB1, CLMB, FAIM2, FAM110C, CYP4F2, SRGN, NAPSA, RUNDC3A, TNFAIP3, JPT1, LDHD, SLC11A1, DNASE1L3, DEFB103B, LCE3E, SLC4A8, ADAMTS6, KLHL6, KLRC1, ARL14, SNX20, PARP12, EFHC2, ST6GALNAC3, NTN5, BCL2, CD163L1, PCDHB3, PADI4, IL6, SDK2, SLC16A9, ZNF780A, ZFP36L1, KLHDC7A, SLFN13, DENND3, USP21, OMG, RETN, SYT15, DNASE2B, IGF2BP2, PCP4L1, C4BPB, FAM43B, KLF5, SLCO5A1, BCL6, CDC25B, GPR55, SAMD3, F2RL1, C9orf152, MDGA1, IL4R, LINGO2, CRISPLD2, GCNT4, GSTP1, CD226, NFAM1, PRSS51, GCNT3, CD101, C2CD4D, SERPINB9, ADA, ZMYND15, PSMA4, SLC16A3, RNF212, HLA-DRB1, ACADL, SERPING1, MFNG, MS4A4E, IL27, DNAJB4, MAGEE1, APOL1, TSC22D1, FHOD1, C4B, ICAM2, IL10RA, SLC6A4, PLLP, UCHL3, RS1, CACNA2D2, IVL, SLURP1, RAPGEFL1, SEC14L2, CD28, RGMB, CDKN2A, ETHE1, RASGEF1A, TNFRSF21, TAGLN3, HP, ARHGDIB, CEACAM21, TNFSF18, COBL, NPIPA1, CD80, CARHSP1, WEE1, PSMB8, PMAIP1, IFIT1B, C1QC, GLIPR2, KCNMB4, HTRA4, STAR, RAD54L, MUC1, JUN, BOC, XCL2, KIRREL3, ACTB, CHRNA9, ARHGAP9, CD14, PDXK, PLCD1, SMARCA1, GCNT1, GGCT, VIPR1, KCNK17, CARD16, ZNF878, FBXO45, KCNA3, ITGAL, KCNB2, SAPCD1, MNDA, DCDC1, SMCO2, SLIT1, DLK1, MS4A3, SLAMF6, TP63, ZFP28, LPCAT1, COL4A1, ISG15, SLCO2B1, CHRNA1, CLEC5A, CSRNP3, IFITM3, SUGCT, SEC61G, FBXO17, KCP, WNT5A, BDKRB2, PPIB, DCBLD1, ZNFX1, INA, ZBTB20, H4C16, PLTP, ADRB2, GYPC, ATOX1, ARHGEF28, SLC43A2, LYL1, RPS6KL1, IGFL4, SULT1E1, BST2, PADI1, DIO2, INHBA, P2RX5, TRPV6, HYCC1, OAF, NFKBID, C12orf60, MPP2, ABCD2, RUNX1, BCL2L14, ATG9B, PLAU, CD68, ADPRH, RNASE13, OSBPL7, FOLR2, MYBPHL, TULP3, MIPEP, PGBD5, DUSP1, SOCS1, IL24, TM7SF2, SYT11, CTHRC1, ANKRD18A, POU2F3, CLTRN, NBPF1, WFIKKN1, FCRL3, CTSS, NHLH1, NFKBIE, LIPA, NANS, KMO, UPP1, TP53INP2, APOBEC3D, HSD11B1, CYP19A1, EVI2A, CD163, BCAT1
Column: advancesADV2021004707-suppl2.xlsx-LI_versus_CONT-Unnamed_1
Caption: Click here for additional data file

Genes (1413): SFN, SNAP25, SEC61G, CYBRD1, RPL36, CR1, DUSP1, HAUS7, TRIM14, AGAP2, MAMDC2, LILRB1, MYCL, PLEKHJ1, FKBP8, SSR4, FNDC10, SERPINB12, SRRM3, LRRC17, TMSB10, SNRNP25, CXCL2, TULP3, AXIN2, MRM1, OAZ1, RGL4, RERG, ZNF57, MPV17L2, JOSD2, ABHD14A, ZNF648, CISD3, FCRLB, APOBEC3H, HES4, SPSB2, FBXW9, IL3RA, VWA1, LILRA2, KLRD1, IFI44L, SPART, COPS9, SLC66A2, MMP15, TNFRSF12A, BAX, CADM3, TIGIT, ATOX1, GARIN4, IL6, GBP4, FAM227A, DCC, GPSM3, ACADSB, BCL6, SERTM1, MRPL36, PYCARD, GSTM3, IRF1, ADGRE3, ZFP36L1, MS4A7, REC8, CDA, PFN1, DBNDD1, GALNT6, PSG7, SLC2A12, PDK4, H2AJ, SMIM29, PCED1B, MCHR1, GBP5, ADIPOQ, JMJD4, PHPT1, CD6, TAF3, REM2, ATP6V0D2, CTXN1, CYTH4, H2AX, SULT1B1, ANGPTL4, BEX3, TNFRSF10B, CSTA, CEACAM21, ADH6, PLEKHG5, NKD2, WNT5A, OASL, TSPO, GZMK, GSTP1, KLF4, G6PC3, CXCR3, MRPL23, AZIN2, TRAF3IP3, HCFC1R1, PAMR1, DNASE1L2, SH2D1A, CCDC85B, PGAP6, ECE2, MPZL2, BATF, TNNT3, EPHB2, STRA8, CXCL8, LCE3D, CARD11, LGALS1, DSG3, ZBED2, RABAC1, TBC1D10C, SYNE4, RGS1, DTYMK, CBLN1, SSNA1, PITPNM1, TRABD, CENPM, TMPRSS6, ACY3, RBP5, HOMER3, SWI5, EXOSC5, KRT6C, C1QTNF7, CHRNA3, OVCH2, CD3D, TIMM8B, EGFL7, CD151, UQCR10, SIGLEC14, CORO7, CNTF, KRABD3, PLA2G2D, GRAP, EDA, WDR18, GAPDH, IFITM3, CFAP210, NEK6, ATP6V0E1, TUBG2, AK7, RADX, FOSB, ATP6V1F, CST3, F2R, CNFN, CACNB2, SCIN, TBXAS1, CAVIN3, THY1, PPP1R3C, JUN, NAGS, MRPL54, CRABP1, CCM2, RPL35, NDUFB2, KCNK12, CHRNA10, COX6B2, DCST1, PLA2G2F, PRR19, COX8A, SPRY1, LILRA6, C1QB, ABHD8, CYBB, GRM2, SYT8, TRIM45, TMEM37, LILRB4, BRICD5, IL18RAP, LYL1, CHIT1, BAD, EHD3, TWF2, FAM43B, DVL1, LYNX1, SMIM1, BATF2, TRIM22, OAS3, BOLA3, HCN2, TZMP1, HBA1, RPS6KL1, SYCE3, TNFAIP3, GSDMD, LDLRAD4, SLC67A1, SYT12, PITX1, ZNHIT2, SLC2A8, SMIM43, C10orf67, NOX4, APOBEC3G, MTFP1, FBXW5, PGAM1, STARD4, CLDN23, NDUFAF8, CTSB, RTP4, FSCN1, CYFIP2, POLD4, CD320, TMEM141, MRPL17, OST4, NDUFAF3, SNAPC2, CCL7, ACTN1, ST6GALNAC1, IGFL1, PPP1R15A, CAB39L, CDH4, IL36B, CCDC171, ST14, PCP4L1, TAGLN3, LY6E, BCL2A1, BCHE, CIB2, LCE3E, NINJ2, TSSC4, PCDHGA4, MRPL41, EXOC3L1, PPIB, NDUFS8, LYLDT1, ELFN2, TMC8, MYADM, GADD45G, DEGS2, KRTAP8-1, RASL11B, CRAT, ZNF593, APBA1, ECT2L, CCSER1, PSMG3, CYBA, METRNL, NFKBIZ, FADS3, KRT4, SPOCD1, TSC22D3, IQSEC3, GRIP1, SLC51A, MZT2B, PXDN, ACTA1, RDH16, BSG, HAVCR2, LY96, GPX7, SLC38A5, LEPR, KRT17, TMEM160, CFAP90, ITGB6, SIGIRR, SPRR1A, PTP4A1, RPUSD1, RPL28, CXCR6, ANAPC11, CILP2, HSD3B7, KDM6A, KRT13, BFSP1, UAP1L1, ANKRD65, MARCKSL1, OR2W3, NAA10, ERRFI1, YDJC, HSD17B1, ETFB, SIPA1L2, ARPC1B, KCNJ6, MTCL1, FCN1, SLA, RPS21, ZNF256, ASL, OR2A7, ZBP1, GSDME, LAT2, CNTNAP3B, SLC4A8, DLK1, CD3G, UQCRQ, CEMIP, WDR54, SOX6, SIRPG, GUK1, FCRL5, EMC9, IFI27, AMDHD2, FABP6, ROBO3, BCL2L12, AIFM3, CYP39A1, RPLP2, CCDC126, OAS1, LRRC75B, ALDOA, KCNJ15, RAPGEF4, RPL18A, RAC2, HACD1, TMPRSS4, PTPRN2, GALNT10, ZNF385B, KRT37, DNAJB4, NIBAN3, IRAK1, CHLSN, CLEC4G, MARCHF1, PMCH, MYL6, SPRR1B, HELZ2, KRT6A, HUS1B, PUSL1, ACVR1C, METTL26, CD14, TMEM198, PIP5KL1, MID1, STUM, CST6, ZNF732, PEX16, HBB, CDC42EP1, IL2RA, STING1, CDYL2, PCDHB5, ZDHHC12, IGSF9B, TMEM53, ZNF578, NDUFS6, SLAMF7, HSD17B13, TGFBI, PRF1, MAD2L2, COXFA4L2, TNFRSF9, PLAU, POLR2I, PLAGL1, HRH3, BUB1B, NOL12, BMP3, TMED1, SIGLEC7, GPX4, FPR2, SERPINA5, RNASE2, CYRIA, ETS2, SFTPD, RNF180, NXPH4, PPP1R14B, MT1G, HSD11B1, LAMTOR2, BLVRB, ATF3, FFAR2, DOK3, IQCN, S100A8, KRT6B, LCE3C, RPA4, XCR1, TSPAN17, SLC4A3, GPX2, FOXE1, NEXMIF, IFI35, XAF1, IL32, SCIMP, CFAP251, SLFN12L, SLC25A10, TMPRSS11F, TRANK1, GSTM2, NAA38, SERPINA9, TOX2, COL10A1, PLAAT3, NKG7, COL21A1, CARD6, SLC5A10, H2BC12, FOSL1, SHF, MS4A1, SULF2, RASSF6, FAIM2, APOL6, GBP1, SCO2, C1QTNF1, TNFRSF17, ANKDD1B, GZMA, C2, TNFSF4, ACP5, PLA1A, ACOT7, ROGDI, BCL2L14, SLC22A31, SAA1, FLYWCH2, ALAS2, DYNLT3, CIB1, BLOC1S2, DYNC2I2, PYCR1, TSPAN4, DBX2, LIMD2, TST, NR4A1, LGALS7B, CHRM1, HIGD1A, FOS, SDF2L1, IGSF6, ISG20, CACFD1, VAMP5, IFI6, MDK, GZMB, DRC5, ACKR2, TPI1, COMT, COX17, ATP5F1D, FASLG, EFHC2, BBS2, RASSF9, ATP5MF, KY, NCLN, AGTRAP, DNAH11, VSTM1, PLAC8, SRM, GALNT14, NCF1, KRT16, VWF, CLMB, NLRC3, CMPK2, PGBD5, TREX2, RHOD, RGS20, MFSD2A, FCGR1A, SLC10A6, ESR1, GNB1L, KLF9, MT1F, CSRP2, UCP2, KCNH1, FYB1, ICAM3, IDO1, KCNMB4, ANKHD1, FOXP2, MGAT5B, PRADC1, DHDH, TSLP, PADI1, SCRG1, UGT3A2, LCE3A, CD247, SERF2, C1orf74, MZB1, LILRA1, ABCD2, SUSD4, SNX10, EPSTI1, GDPD1, LAGE3, ETHE1, ARL6IP4, PRRX2, HIF3A, ST6GAL2, MYC, NR4A2, APOBEC3D, HAPLN3, SLCO2B1, ABI3, VAX2, WNT2, CLEC7A, ISG15, SDK2, ANKRD18A, CSRNP1, AGMAT, CCDC167, PCP4, EIF6, GAST, FHOD1, TYMP, GRN, CD164L2, KCNK7, RASSF7, ARHGAP24, PMEPA1, PAX5, FCGR3A, MRPS34, POLR2E, MX1, SPHK2, HUNK, NUDT11, ROMO1, MYL6B, TIGAR, MSRB1, SLC52A1, CLPP, KRTAP9-7, SGPP1, UNC5B, DPF1, TNNI2, ANKRD29, C5AR2, TBX21, SDC4, KLF5, SLC1A5, HAS1, SOX18, PRSS21, ACAP1, FPR1, HMOX2, PLEKHO2, SERPINA1, IL40, CALML3, GNG4, LIPE, APOL3, COX5B, DIO2, CAPN8, RIMKLA, CACNA1H, TMEM134, SLC12A8, SNTA1, POLR3K, GPR137, TMEM204, TMEM145, PAFAH1B3, RUNDC3B, CACNA2D2, NKD1, TLR2, KLHL35, RTN2, SDSL, PDXK, SH2D2A, C19orf38, FGD2, HEPHL1, ISOC2, IFRD2, MRPS12, ZNF714, BCL2, UQCC5, ATP5ME, CHST2, MPND, TCIRG1, TMEM108, ATP13A2, FA2H, SYT9, MSR1, PCK1, UST, GALNT12, APOLD1, KLK6, HCST, SLC10A3, MROH2A, CTSC, BIRC7, APOB, STK31, SPRR4, KMO, SHISA5, SPMIP8, NUDT22, NLRX1, OCIAD2, SPP1, MMP3, FCRL3, CCR5, PRDX2, MESP2, ARHGAP28, OTUD1, KLF6, ARHGAP4, IFNG, VNN2, CYP2W1, SIGLEC5, C10orf105, TP53I3, IGFL2, HYAL3, S1PR4, CLDN8, KLHL4, NECAB3, SLC52A2, HYAL1, SPMAP2, KCNK17, CDK18, POSTN, AGBL4, RUFY4, GALNT18, NFKBIA, ALKBH7, FIBP, APOL2, DERL3, SOX5, NFAT5, PARD6A, NUBP2, TRMT112, S100A2, UGT1A7, GALK1, CLCA4, RSAD2, LGALS9C, UGT1A6, PGF, FBXO10, KRTAP7-1, CPEB3, FABP5, CHCHD1, CHCHD10, IFITM1, FRMD4A, TMC6, DCTPP1, PSMA7, LONRF1, RIMS3, MATK, PRR5, HS3ST5, MDFI, C2CD4C, DOK1, S100A9, AURKAIP1, IRF7, CDKN2A, PTPN7, SYNE1, SULF1, KCNG1, ETV4, TNFSF18, ITGAL, FAM156A, IGFBP3, ZNRD2, CD300LF, LRRC25, KCNJ18, TM4SF19, ACADL, FBXO6, IL12RB2, SLC25A39, HSD3B1, MLST8, IRF9, TMEM140, CD69, RPP25L, PLEKHO1, PLAC1, TSR3, TUBB1, IVL, SLC2A6, IL15RA, PSME2, SUGCT, PTGES2, ADAMTS15, SIGLEC6, ANTKMT, DEAF1, EVA1B, B3GNT8, MMP10, ALK, POLR2L, POU2AF1, GDPD2, HBG2, STX10, ABCG4, SERINC2, GAMT, TMEM163, NDUFB4, KLHL6, PIN1, ECH1, STARD10, RHOBTB3, APOC1, COPE, ERBB4, CCL5, ADAMTS1, CSTB, LOXL1, EPHB1, NPM3, HPSE2, ATP2B2, MIF, EML6, SLC19A1, LENG9, TIMM13, CCN1, PRSS3, CPTP, ODC1, GYPC, SIM2, MRPL28, NHP2, PPBP, GJB6, CDH22, PSTPIP1, CLTB, FAM117A, CDNF, NTM, SSC5D, UMODL1, EXOSC4, MRPL12, SCML4, MAEL, CFAP92, PRELID1, CRY2, PRKCQ, CCDC124, RETREG1, EIF4EBP1, LILRB2, EDF1, DEFB1, BST2, CCR7, IKZF3, NDUFS7, LY6D, THEM6, POLR3G, SWSAP1, GJB2, MAPK11, IL21R, CALHM6, TMEM132A, EGF, TYROBP, TFEC, ZNF831, COMTD1, NETO2, GZMH, PFKFB4, CORO6, PEX39, LGALS9, IFITM2, ATAD3A, CSF3R, ELOVL3, CENPX, BTLA, CHST1, PLCD1, PARP15, STAB1, BOK, HK3, BLACAT1, FAM110C, DPP7, IDH2, CYSRT1, ACY1, VMO1, CHRM4, PCDHGA2, SCAND1, DPM3, TMEM150B, COMP, HK2, CBR3, IFIT3, AP2S1, CHCHD6, IL7, ZXDA, KIF19, SCD, RASAL3, GSTO1, CIMAP1B, NDUFB6, BTG2, ADRB2, FAM89B, CD274, NEBL, RELL1, LTB, TIMP4, PKDREJ, FAM167B, NAB1, SYNPO, MBD3, GATA3, NME4, SLAMF6, DTX3L, ARL2, ZNF852, HERC6, CHCHD5, ASAP2, GALR2, C19orf53, SLURP1, LRRC70, KLHL11, PEMT, CDH16, PALD1, C19orf73, IFI44, CD36, CD2, HMCN2, JPT1, AKR1B10, ZIC2, SLC43A2, TREML2, LILRA5, TPPP, HES6, AK1, NDUFA2, CDH26, H2BC9, ADISSP, IGLL5, BBLN, CKLF, RGS9, OAS2, MVB12A, ATP5F1E, IGFL4, SERPINE2, TNC, IL1A, MMP11, CYSLTR1, LRRC20, CHL1, CSKMT, PYCR3, MIPEP, NDUFB7, MGMT, SYCE2, IL37, C1orf159, CXCL9, MIIP, SLC75A1, VKORC1, SIPA1, FCMR, RAMP1, FETUB, PSMB10, MIEN1, UQCC3, CEACAM4, EDN2, CXCR5, PIK3CD, CRABP2, PADI6, SIK1, RNF128, SCD5, SACK1B, ACOT4, TXNDC17, CXCL11, SPRR3, SAA2, KIR2DL3, RPS19BP1, PRSS27, LZTS1, EVA1A, C3AR1, CALN1, WARS1, SYNGR2, TAC1, NEURL2, CCL4, CXCR1, TMEM191B, CD79A, FUOM, CXCL17, MARCHF2, ADAM12, IGFBP7, CHRNB4, GNLY, CLIC3, ZNF273, GPR153, DGCR6L, HYAL2, CCRL2, PALLD, ANGPT4, TGFB2, NRL, ANGPTL6, TLR6, XIRP2, RPLP1, LYPLA2, PSD2, PDE3B, IL2RB, FOXS1, PARP3, GDPGP1, ANXA1, TMIGD3, MSC, RELL2, RPS6KB2, VSNL1, HSH2D, CMTM2, COA3, JAK3, CEACAM19, KANSL1L, EOMES, S100A12, MMP17, FBLIM1, NABP1, ST3GAL4, RAB24, PMVK, C1orf167, MTLN, CD8A, KRT79, MAB21L1, PAXX, GNAT1, CD28, CHPF, SELENOH, EGR1, LGALS12, AFM, RPS19, REM1, DKK4, AKR1B15, TSTD1, TNFSF14, GPX1, ADAM23, SH3BGRL3, FAM20A, LPCAT1, LIN7B, LCK, ITGB2, SH3TC1, SLC15A3, MATCAP2, PTCRA, UBE2L6, NDRG4, BTC, ADGRB3, TMEM205, RAMP3, F12, LGALS9B, POLE4, DRAP1, DSC2, NEFL, CIDEA, UBL5, FUT7, BMP2, DOK2, KCNJ13, PPP1R16A, MRPL4, C1orf53, SORCS2, DCDC1, FAM78A, DIRAS2, GPD1, SDS, MRPL14, FZD9, LAIR1, PDLIM7, B4GALT7, GADD45GIP1, GFAP, SCEL, IL25, SLC25A25, HSPB1, TTC16, SNX20, KLF2, SLC33A2, NDUFV2, SCN2A, FMO1, CLTRN, KLHDC7B, REN, ARLN, STAT1, CRTAM, RGS19, FTL, AOAH, IRS2, PHLDA3, ARHGAP9, AGR3, IL10, FERMT3, MAP1LC3A, AHSP, CALML5, PROC, CLC, LGALS3BP, XCL1, NCF4, ANXA2R, HBD, HBA2, SELL, EEF2K, JAKMIP1, RASGRP2, PROB1, GPX3, CCNL1, LIF, APOL1, KPLCE, PROCR, PRICKLE2, ULBP2, PSMB9, DNPH1, CNTN2, SIT1, DYNLL1, BOLA2B, TREM2, CREG2, C1orf122, AGPAT2, ZYX, ACADS, ABCA13, BCAR3, P2RY8, RPS28, SLC11A1, SNORC, IGFL3, NDUFA3, TSC22D1, CXCL10, TMEM208, SLC25A35, C19orf25, FKBP2, ARHGEF28, MEI1, CD244, SPAG4, NELL2, ZFPM2, MCRIP2, LTBP2, SLCO5A1, FMO2, CTHRC1, FAM174C, LSM10, GPLD1, MMP9, LIMK1, PF4, MLANA, LGI1, OR51E1, TRPM1, NUDT1, GCAT, TRIM58, WEE1, ARL17B, CCDC71L, PROK1, RUNX1, SELPLG, MOSPD3, ECI1, PRDX5, GMPR, RBP1, LIPG, NUDT8, THBS1, FGD3, FZD2, RAB32, IFI27L2, PRSS51, CRLF1, MCRIP1, TTYH3, RITA1, RAET1G, UPP1, AIM2, APOBEC3A, FHL1, SERPINA12, LGALS4, ZNF524, C1QA, PCDHGB4, XCL2, MYO1F, TNFRSF1B, TMEM132B, PRSS23, YIF1B, FUT3, CYP1A2, ST6GALNAC4, RGS7, CD8B, NHLH2, FAM221A, CST2, ZBTB16, PYHIN1, SLC25A6, NME3, TRIM17, C1QC, TIMP1, UBASH3A, C3orf80, GLYCTK, PDCD1, UBE2S, ELOB, LDLRAD1, PAK5, PCBP3, CDK2AP2, C12orf57, CBR1, TMPRSS3, DUSP4, RAB20, TIPARP, SEC61B, IGFBP2, TMEM238, CD300C, IER5L, GPAA1, MBOAT1, COTL1, SLC29A4, ETV2, SLC16A3, SEC14L2, PARP14, PYDC1, RENBP, SASH3, TRPT1, SLC4A11, MPG, GPR18, SHARPIN, TMT1B, FAM25A, CXCL13, MX2, BOP1, ORAI2, PLEKHF1, TMEM54, RFLNB, TREML1, P4HA3, DHRS9, SOCS3, CD180, IL10RA, PLEKHG4B, VPREB3, CD27, STC1, AIF1, ECEL1, FOXP3, PELI2, PTGS2, GATB, SERPINB2, STRA6, AADAC, S100A16, TMUB1, SLITRK6, WDR47, RGS2, IL12RB1, MICOS13, TMEM156
Column: advancesADV2021004707-suppl2.xlsx-MO_versus_CONT-Unnamed_1
Caption: Click here for additional data file

Paper: PMC9092416 (part 1 of 2)
